Paper: PMC3539917
Gene lists read by software from the paper's tables and supplementary files (Rummagene). Names were converted to human gene symbols, whatever the organism studied; row order is not kept.

Column: 1479-5876-10-185.nxml--SYMBOL3
Caption: centroid” algorithm [16] (Figure 3). A methylation signature of 17 genes (Figure 3, Table **4**)  Genes composing the prognostic methylation signature for the 45 stage IIIC CM patientsSLC18A2GJB5SLC6A18IGLL1ALOX12BWNT10BTUBS100A9CRHR1TRIM40SLC6A11FLJ33860FGF4MGC35206PCDHAC2GRM4
Genes (14): ALOX12B, S100A9, TUB, IGLL1, GRM4, FGF4, WNT10B, TRIM40, CRHR1, SLC18A2, SLC6A11, SLC6A18, PCDHAC2, GJB5
